Paper: PMC4305205
Source: Rummagene, which extracts columns of genes from supplementary tables. Genes are given as human symbols even where the study used another organism, and not in the table's order.

Column: sim0034-0454-sd1.docx-0-Unnamed_3
Genes (162): ACAN ACBD4 ADAM28 ADAMTS10 ADAMTS17 ADAMTS3 ADAMTSL3 ADGRG6 ANKRD13B BMP2 BMP6 BNC2 BOD1 C2CD4A CABLES1 CAMKMT CASKIN1 CCDC3 CCDC91 CDC42EP3 CDK6 CENPW CEP120 CIAO3 CLIC4 CPN1 CYP19A1 DLEU7 DMAC2 DNAJC27 DNM3 DOCK3 DOT1L DTL DYM EFEMP1 EIF2AK3 ESR1 ETV6 FBXW11 FER FLI1 FOLH1 FRS2 FUBP3 GDF5 GFPT2 GHSR GIPC2 GNA12 GPC5 GSDMC HDAC11 HHIP HMGA1 HMGA2 HTR1D ID4 IGF1R IGF2BP2 IGF2BP3 INSR IPPK JAZF1 JMJD4 KCNE2 KCNJ12 KCNQ1 L3MBTL3 LCORL LIN28A LIN28B LPAR1 LRRC37B LTBP1 LTBP2 LYPLAL1 MC4R MEF2C MFAP2 MICA MRTFB MYO9A MYO9B NCKAP5 NFATC4 NFIC NME2 NOG NPPC NPR3 NUCB2 OR2J3 OR4A5 PAPPA PAPPA2 PCCB PCSK5 PDE11A PDIA4 PEX2 PIP4K2B PITX1 PKN2 PML POLR1F POLR2B PPIF PRKCZ PTPDC1 QNG1 QSOX2 RAD51B RHOD RPL5 RTF1 RYBP SBNO1 SCMH1 SDR16C5 SENP6 SERPINE2 SERPINH1 SF3B4 SIX6 SLC22A5 SLC38A9 SLCO1C1 SLIT3 SMOX SOCS2 SOCS5 SPAG17 SPIN1 STARD3NL STAT2 SUCLG2 SYN3 TASOR TBX2 TEAD1 TENT5A TET2 TGFB2 TLE3 TMEM176A TNS1 TREH TRIP11 TSEN15 TULP4 TUT7 VGLL2 WWC2 ZBTB24 ZBTB38 ZFAT ZNF341 ZNF462 ZNF652 ZNFX1 ZNRD2
